Paper: PMC10569533
Gene lists read by software from the paper's tables and supplementary files (Rummagene). Names were converted to human gene symbols, whatever the organism studied; row order is not kept.

Column: pcbi.1011536.s016.xlsx-CRweight_AfterFilter_kmeans_elb-Protein
Caption: calculated the average of contextual weights across clusters for each group (Fig 4A and **S8 Table**)  The important features in each group."GroupA_beta": the coefficient of feature in group A. 0 represents that the feature is not important in the group. "GroupA1_mean": the average of mutation rate in the regions with the corresponding motif binding sites in group A.(XLSX)  Click here for additional data file
Genes (164): POU4F1, ONECUT2, SIRT6, CBX2, SUPT20H, NR4A2, GLIS3, ZNF274, BRF2, ESR2, BPTF, KLF15, JUN, NR2E3, TFAP2C, ARID3A, PBX1, THAP1, TFAP2A, POLR3G, NFIX, FOXO1, EBF1, PPARG, NR2F2, ZNF263, NHLH1, RARG, ZEB1, EGR3, GATA2, IRF4, PROP1, EZH2, ETS1, TBX21, PAX5, POU3F1, SETDB1, POU2F1, MYOG, MSX2, TP53, SP2, POU1F1, SPZ1, RFX5, NR6A1, STAT2, CUX1, SRY, GTF3C2, RREB1, SREBF1, ZNF148, DLX3, SRF, HDAC2, BHLHE23, CREBBP, ETV6, SOX10, SOX15, NR2C2, HNF4A, NFAT5, TOPORS, SP3, RARA, LHX3, RXRG, TFAP4, SPDEF, HOXC12, MECOM, PKNOX2, RBBP5, MEIS1, HOXB3, NR2F6, PTF1A, POLR3A, KLF16, FOXJ2, NKX6-1, IKZF1, BCL11A, POU2F2, AIRE, PPARA, NEUROD1, PLAG1, ATF5, GCM1, IRF5, POU5F1, CEBPB, PITX2, EGR1, XRCC4, NFIL3, THRA, BARHL2, TBL1XR1, ONECUT1, STAT1, KDM1A, ELF1, NR3C1, OTX2, ESRRA, KDM5B, RELA, WRNIP1, CHD1, SPI1, TBR1, NFIC, RUNX2, BMAL1, POU3F2, CDC5L, MAZ, SP4, EGR4, BDP1, JUND, TBX1, MEF2C, ZIC1, NKX3-1, SOX14, ZBTB7B, TEAD1, ZNF143, CTCF, STAT5A, FOSL2, SMARCA4, IRF1, SP1, PBX2, FOXL1, FOXI1, ESR1, SMARCB1, PHF8, REST, SOX8, ESRRG, FOXA1, PRDM1, ZNF282, GATA1, FOXD2, UBTF, HOXC6, ETS2, IRF2, STAT3, NR1D1, HCFC1, RUNX3, MEF2A

Column: pcbi.1011536.s018.xlsx-Sheet1-Protein
Caption: E2F1. Additionally, several motifs were found to be specifically disrupted in certain cancer types (**S10 Table**)  The motifs significantly disrupted by the somatic mutations.For example, UM_3582.2_3.88_0.56_57_known. TEAD2 is significantly disrupted in three datasets: Lymph-CLL, Kidney-RCC, Ovary-AdenoCA.(XLSX)  Click here for additional data file
Genes (138): MAZ, STAT1, TP63, RARA, HDAC6, NRF1, KDM5B, HOXD12, FOXJ3, TET1, PHF8, MLX, GABPA, HOXA1, GTF3C2, RFX4, ZBTB33, ZKSCAN3, YY2, MAFG, FLI1, IRF1, PATZ1, TP73, HOXA5, RREB1, MAFK, ZFX, E2F5, TBX3, ZNF784, ESRRA, MYBL2, IRF4, KMT2A, CHD1, USF2, NR2F2, ZNF263, POU2F1, CREBBP, E2F7, HOXC12, XBP1, TAF7, PAX4, KLF5, ERG, KLF15, HSFY2, BRF2, TBX2, E2F3, TBX4, ZNF740, CTCF, ATF1, KAT2A, TFDP1, AHR, ZBTB7B, SOX8, EPAS1, MLXIPL, GLIS1, TBL1XR1, TBX1, CUX2, NR3C1, ZBTB6, ATF7, HLF, ZNF143, BCL3, SP3, GTF2B, EGR3, SREBF1, NSD2, HOXB1, DBP, KLF13, EGR2, SMARCB1, MBD2, BDP1, FOXJ2, FUBP1, USF1, RBBP5, TFCP2, RARG, E2F2, ATF3, ELK1, STAT3, SMAD5, ARID3A, EGR1, MTF1, RNF2, ZBTB7A, GMEB2, CREB1, CBX8, EGR4, EOMES, MZF1, ARNT, IRF7, CUX1, ETV6, RUNX2, GATA1, HINFP, SETDB1, ELK4, PAX5, E2F6, ATF6, ZBED1, PAX8, E2F1, EZH2, ZNF350, IRF5, CREB3L1, JDP2, HDAC1, SPDEF, XRCC4, ETS1, CREB3, E2F4, HDAC2, CENPB, SP4, WRNIP1
